Paper: PMC4264005
Gene lists read by software from the paper's tables and supplementary files (Rummagene). Names were converted to human gene symbols, whatever the organism studied; row order is not kept.

Column: srep07463-s1.pdf-0-Sample
Caption: Supplelentary InformationSupplementary File
Genes (19): ACRBP, ADAM2, CAGE1, CTCFL, DDX43, DDX53, DKKL1, KDM5B, KNL1, LDHC, LIPI, LUZP4, MORC1, PAGE5, PRSS50, SAGE1, SPA17, SYCP1, TFDP3

Column: srep07463-s1.pdf-0-Sample_1
Caption: Supplelentary InformationSupplementary File
Genes (23): ACTL8, CCDC110, CCDC33, COX6B2, CRISP2, CT45A1, CT55, FATE1, FMR1NB, HORMAD1, HSPB9, LEMD1, NXF2, PASD1, PRSS54, SLCO6A1, SPACA3, SPMAP2, SPO11, TEX15, TPTE, TULP2, ZNF165

Column: srep07463-s1.pdf-2-Sample
Caption: Supplelentary InformationSupplementary File
Genes (19): BRDT, CCDC110, COX6B2, DDX43, DDX53, DKKL1, FMR1NB, HORMAD1, KNL1, LDHC, LEMD1, LIPI, MAGEC1, PASD1, PRSS50, RBM46, SPMAP2, TAF7L, TULP2
